Gene lists read by software from the paper's tables and supplementary files (Rummagene). Names were converted to human gene symbols, whatever the organism studied; row order is not kept.

Genes (6): RAB34, JAG1, AHCY, EGFR, TRAP1, BAP1
Column: 41467_2024_54529_MOESM1_ESM.pdf-13-Target

Genes (5): LMNA, RELA, HSF1, APP, AHCY
Column: 41467_2024_54529_MOESM1_ESM.pdf-14-AHCY

Genes (5): JAG1, BAP1, TRAP1, EGFR, RAB34
Column: 41467_2024_54529_MOESM3_ESM.pdf-4-Target

Genes (7): LMNA, RAB34, HSF1, RELA, APP, TRAP1, JAG1
Column: 41467_2024_54529_MOESM3_ESM.pdf-69-Gene

Genes (7): RELA, AHCY, EGFR, BAP1, JAG1, APP, LMNA
Column: 41467_2024_54529_MOESM3_ESM.pdf-70-LMNA

Genes (137): NDUFV1, ERN1, CAPN1, APP, BACE1, NDUFB7, UQCRFS1, SDHA, MAPK3, NDUFV3, NDUFB1, PLCB1, ITPR1, APBB1, ATP5MC1, ATP5F1E, BACE2, ATP2A3, CASP9, CASP3, ATP5F1A, NDUFS7, COX6B1, UQCR11, NDUFS2, ATP2A1, COX4I1, UQCRB, IDE, NDUFC1, PLCB4, CASP7, NDUFS1, PSENEN, FADD, NDUFS3, EIF2AK3, APOE, GSK3B, ATP5PD, NDUFS6, PPP3CB, COX7B, SNCA, CHP2, PLCB3, MME, GRIN1, COX6C, GRIN2D, PSEN1, PPP3R1, FAS, PPP3CC, HSD17B10, UQCRH, UQCRHL, SDHB, NDUFV2, COXFA4L2, COX7A2L, ATP5F1C, NDUFB3, NDUFS4, ATP5MC3, CALM1, MAPK1, NDUFA8, SDHC, TNFRSF1A, COX6A1, NDUFB6, UQCRQ, NDUFB5, APH1A, UQCRC2, BAD, UQCR10, CALM3, NDUFB2, PPP3CA, NDUFA7, NDUFA2, ATP5F1D, COX7A2, COXFA4, GAPDH, LPL, ATF6, CASP8, NDUFB10, LRP1, CDK5R1, CYC1, ATP5PO, NDUFS8, GRIN2C, BID, CAPN2, ATP5MC2, ATP5F1B, NCSTN, NDUFA5, NDUFS5, NDUFB4, ITPR3, GNAQ, ADAM17, SDHD, COX5B, NDUFA10, NAE1, COX5A, CDK5, ATP2A2, CHP1, ITPR2, ADAM10, NDUFA9, NDUFB9, CALM2, PLCB2, NDUFA1, NDUFB8, COX6B2, CYCS, UQCRC1, ATP5PB, APAF1, CACNA1C, ATP5PF, COX8A, NDUFAB1, PSEN2, NDUFC2, COX7C, CACNA1D
Column: 41467_2024_54529_MOESM4_ESM.xlsx-Figure_S8D-I-Alzheimers_Disease

Genes (33): MUTYH, HMGB1, TDG, PARP3, LIG1, POLD1, LIG3, POLD2, FEN1, NTHL1, MBD4, APEX1, PARP2, PCNA, PARP1, POLE3, NEIL2, POLE2, NEIL1, NEIL3, POLB, POLE, PARP4, XRCC1, POLL, MPG, OGG1, APEX2, UNG, POLD3, POLD4, POLE4, SMUG1
Column: 41467_2024_54529_MOESM4_ESM.xlsx-Figure_S8D-I-Base_Excision_Repair

Genes (22): MSH6, RFC4, PMS2, POLD3, RPA3, POLD1, MLH3, MSH3, RPA2, MLH1, POLD4, RFC5, EXO1, POLD2, RFC3, RFC2, RPA1, RFC1, PCNA, SSBP1, MSH2, LIG1
Column: 41467_2024_54529_MOESM4_ESM.xlsx-Figure_S8D-I-DNA_Mismatch_Repair

Paper: PMC11604662
